Paper: PMC3111362
Gene lists read by software from the paper's tables and supplementary files (Rummagene). Names were converted to human gene symbols, whatever the organism studied; row order is not kept.

Column: 1465-9921-12-57.nxml--SNP_name
Genes (6): MMP9 MMP12 MMP2 TIMP2 TIMP1 MMP1
